Paper: PMC11740508
Gene lists read by software from the paper's tables and supplementary files (Rummagene). Names were converted to human gene symbols, whatever the organism studied; row order is not kept.

Column: 13058_2024_1954_MOESM5_ESM.xlsx-Sheet1-Unnamed_9
Genes (8): BRCA1, CDKN1A, FANCD2, FANCM, FGFR2, KMT2C, TP53, XRCC3
